Paper: PMC8430338
Source: Rummagene, which extracts columns of genes from supplementary tables. Genes are given as human symbols even where the study used another organism, and not in the table's order.

Column: DataSheet1.docx-1-Genes
Caption: Click here for additional data file
Genes (100): AIF1, ARHGAP15, C1QA, C1QB, CCL5, CCR1, CCR2, CCR7, CD163, CD2, CD3D, CD48, CD53, CD74, CORO1A, CSF2RB, CXCL10, CXCL11, CXCL9, DOCK2, FCER1G, FGL2, GBP1, GMFG, GZMA, GZMK, HCK, HCLS1, HFE, HLA-A, HLA-B, HLA-C, HLA-DMA, HLA-DMB, HLA-DOA, HLA-DOB, HLA-DPA1, HLA-DPB1, HLA-DQA1, HLA-DQA2, HLA-DQB1, HLA-DQB2, HLA-DRA, HLA-DRB1, HLA-DRB3, HLA-DRB4, HLA-DRB5, HLA-E, HLA-F, HLA-G, IFI30, IFI44, IFI44L, IFIT1, IFIT3, IGDCC3, IGSF1, IGSF11, IGSF21, IGSF22, IGSF5, IGSF6, IGSF8, IL10RA, IL2RG, IL7R, INPP5D, IRF8, ISLR2, ITGB2, KLRK1, LAIR1, LAPTM5, LCK, LST1, MNDA, MS4A4A, MS4A6A, MX1, OAS1, OAS2, OAS3, PIK3CD, PTPRC, RAC2, RNASE6, RSAD2, SAMSN1, SELL, SELPLG, SH2D1A, SLA, SLAMF1, SLC7A7, SLCO2B1, STAT1, STAT4, TAP1, TFEC, TYROBP
